Paper: PMC6090175
Gene lists read by software from the paper's tables and supplementary files (Rummagene). Names were converted to human gene symbols, whatever the organism studied; row order is not kept.

Column: Data_Sheet_4.xlsx-Sheet1-Gene_Symbol
Caption: Supplementary Data Sheet **S4**  Differentially expressed genes along their expression values  Click here for additional data file
Genes (957): A4GALT, ABCF2, ABHD6, ACACA, ACD, ACER2, ACER3, ACKR3, ACOX2, ACSM1, ACTG2, ACTL6A, ACTN1, ADAM8, ADAM9, ADCY6, ADM, AGPAT5, AHNAK, AJUBA, AK4, AKAP12, ALAD, ALDOA, ALG11, ALG3, ALG5, ALG8, ALPK3, AMD1, AMIGO2, AMIGO3, AMMECR1, AMOTL2, ANGPT2, ANGPTL4, ANKRD1, ANKRD10, ANKRD34A, ANKRD37, ANKRD49, ANKRD6, ANO3, ANP32A, ANXA1, APAF1, APLN, ARHGAP11A, ARHGAP18, ARHGAP29, ARHGEF25, ARID5B, ARK2C, ARL15, ARMC8, ARMC9, ARRDC2, ARRDC3, ARSJ, ARV1, ASB13, ASB15, ASF1B, ASPM, ASPN, ATF3, ATP1B1, ATP1B3, ATP6V0A2, ATXN3, B3GALT2, B4GALNT3, B4GALT5, BAIAP2, BDNF, BEND5, BEST2, BET1, BHLHE40, BHLHE41, BIRC5, BLTP2, BLVRA, BMAL2, BNIP3, BORA, BPIFC, BPNT2, BRI3BP, BRPF3, BTBD10, BTBD6, BUB1, BUB1B, C1QTNF3, C2CD4B, C3AR1, CA2, CA8, CA9, CABP1, CALB1, CALM3, CAMK1D, CAMKMT, CANT1, CAPN6, CAPRIN2, CARNMT1, CASKIN1, CCDC112, CCDC138, CCDC174, CCDC181, CCN1, CCN2, CCNA2, CCNB1, CCND2, CCNE2, CCNG2, CCNJ, CCNL1, CCNYL1, CCT5, CCT6A, CD320, CDA, CDC14A, CDC16, CDC20, CDC25A, CDC6, CDCA8, CDH12, CDH20, CDH6, CDK1, CDK2AP2, CDKN1A, CDKN1B, CDKN1C, CDKN3, CEBPG, CEMIP, CENPA, CENPN, CENPW, CEP44, CEP55, CEP76, CEP78, CERS6, CETN2, CGRRF1, CHEK1, CHKA, CHORDC1, CHRDL1, CHTF8, CIART, CIDEB, CILK1, CIP2A, CIRBP, CIT, CITED1, CITED2, CKAP2, CLDN5, CLIC1, CLIC3, CLK3, CMTM8, CNIH3, CNN1, CNN2, CNOT6, CNTNAP1, COA8, COL5A1, COPG1, COX4I2, COX7B, COXFA4L2, CPEB3, CPM, CPNE8, CPT1A, CPT1B, CPXM1, CRABP2, CREM, CRIM1, CRMP1, CSPG5, CSRNP1, CSTF3, CTDSPL2, CTH, CTNNA2, CXCL12, CXCR4, CYB5B, CYCS, CYP19A1, CYP1B1, DACT1, DBP, DCAF16, DCTN5, DCTN6, DDIT3, DDIT4, DDX10, DDX41, DDX46, DENND3, DEPDC1, DHFR, DHODH, DHRS1, DHRS13, DHX58, DHX9, DIMT1, DLC1, DLG5, DLGAP5, DNA2, DNAJB11, DNAJC10, DNAJC3, DNAJC30, DPM1, DPM3, DPP3, DPP9, DPY19L1, DROSHA, DTNA, DTWD2, DUS3L, DUSP10, DUSP19, E2F4, EBPL, ECI1, EDNRA, EFNA5, EGLN3, EHD3, EIF4EBP1, ELL2, ELMOD2, ELOVL6, EML1, ENKUR, ENO2, ENTPD7, ERC1, EREG, ERH, ERO1A, ERRFI1, ESCO2, ESR1, ETFBKMT, ETV5, EWSR1, EXO1, F2RL1, FABP5, FAH, FAM107A, FAM117B, FAM162A, FAM167A, FAM219A, FANCD2, FANCI, FASN, FASTKD5, FAT4, FBLN5, FBXL3, FBXO32, FBXO5, FBXO9, FBXW12, FBXW7, FDPS, FGF11, FGF23, FGL2, FITM2, FKBP14, FKBP5, FLNB, FLRT3, FLVCR1, FLVCR2, FNIP2, FOXL2, FOXN2, FSD1, FSD1L, FTSJ3, FUS, FXYD6, G0S2, GADD45A, GAS1, GBE1, GCN1, GEMIN6, GET1, GFM1, GFPT2, GFRA1, GGH, GHR, GLUL, GNG10, GOLT1B, GPAM, GPC5, GPCPD1, GPR157, GPR180, GPR50, GPR85, GRAMD1B, GREM1, GSTA5, GTF2H1, GTF2H5, GTF2IRD1, GTPBP1, GXYLT1, GYS1, GZF1, H2AC12, H2AC14, H2AC17, H2AC21, H2AX, H2AZ2, H2BC3, H3C11, H3C13, H3C15, H3C3, H3C4, H3C8, HACD3, HAGH, HBM, HBZ, HDAC11, HEBP1, HEG1, HELB, HIVEP2, HMBS, HMGCR, HMGN5, HMOX1, HNRNPA2B1, HNRNPA3, HNRNPAB, HNRNPM, HOXA4, HOXC4, HOXC6, HPCAL1, HPSE, HS3ST1, HSPA4L, HSPH1, HTRA3, IBSP, ID1, IDH1, IDH3A, IFFO2, IFT80, IL1R1, IL22RA1, IL33, ILF2, INA, ING2, ING3, INHA, INHBB, INTS2, INTU, IQCB1, IQCK, IRF2BP2, IRX3, IRX5, ITFG2, ITGA8, JADE1, JAKMIP2, JKAMP, JUN, JUNB, KANK2, KANSL1, KAT6B, KCNG3, KCTD12, KCTD16, KDM3A, KDM4C, KIAA0040, KIF11, KIF18A, KIF20A, KIF20B, KIF23, KIF2C, KIF4A, KITLG, KLC2, KLF10, KLF6, KLHL25, KLHL27, KLHL42, KLRK1, KNL1, KNTC1, KPNA2, KRT18, KRT8, LBHD1, LCLAT1, LCMT2, LDLR, LEF1, LHFPL6, LIFR, LIMS2, LIX1L, LMAN1, LMCD1, LMNB1, LNP1, LOXL2, LRP8, LRRC1, LRRC59, LRRC71, LRRC8A, LRRFIP1, LRRN1, LSS, LTB4R, LTBP3, LTV1, LUC7L3, LYPLA1, MAFF, MAMLD1, MAN2A1, MANF, MAP3K13, MAP3K2, MAP3K5, MAP3K9, MAP4K2, MAPRE2, MARK1, MAT2A, MBD4, MBIP, MBOAT1, MBOAT2, MBOAT4, MCM10, MCM6, MCUR1, MEF2A, MERTK, METTL21A, MFSD2A, MIA2, MICU1, MID1, MINDY2, MIS18BP1, MIX23, MKI67, MLEC, MLLT3, MMD, MMP16, MOB2, MOB3B, MPI, MPV17L2, MRPL45, MS4A8, MSH2, MT1A, MTPAP, MX1, MXI1, MYCBP, MYEF2, MYH11, MYL9, MYO1E, NAA30, NABP1, NAE1, NAMPT, NAT10, NCAPH, NCKAP5, NCLN, NDC80, NDE1, NDRG1, NDUFAF4, NECTIN1, NEDD8, NEDD9, NEK9, NEMF, NETO1, NETO2, NFIL3, NHERF1, NHP2, NIBAN2, NKAIN1, NLGN2, NOL6, NOL9, NOLC1, NPEPPS, NQO1, NR1D1, NR1D2, NR1H4, NR4A1, NRN1, NSDHL, NSUN2, NSUN3, NT5DC1, NTN4, NUAK1, NUAK2, NUDT10, NUF2, NUP188, NUP205, NUP42, NUP43, NUSAP1, NUTF2, NXN, NXPH4, NYNRIN, ORC3, ORMDL1, OSER1, PABPC1L, PANK1, PAPOLA, PAPSS2, PAQR3, PARP3, PASD1, PATJ, PATL1, PAWR, PBK, PC, PCDH17, PCDH7, PCGF1, PCGF5, PCLAF, PCNA, PCSK7, PDCD5, PDCL3, PDE12, PDE4C, PDLIM1, PDLIM3, PDSS1, PDZRN4, PFKFB3, PFKFB4, PFKL, PFKP, PGAM1, PGK1, PHF10, PHF21A, PHKB, PHLDB2, PHTF1, PHYHIP, PHYKPL, PI15, PIAS1, PIGK, PIK3CG, PIK3R1, PIK3R3, PIM1, PINX1, PIP4P1, PITPNB, PKIA, PLPP2, POFUT4, POGLUT2, POLD4, POLE, POLE2, POLE3, POLR3G, POP1, POP7, POPDC1, PPA1, PPIL3, PPME1, PPP1R10, PPP1R13L, PPP1R15A, PPP1R3B, PPP1R3C, PPRC1, PRC1, PREB, PREPL, PRIMPOL, PRKAA2, PRPS2, PRR11, PRR7, PRSS12, PSAT1, PSEN2, PSMD10, PSME3, PSPC1, PTGDS, PTGES, PTGFR, PTHLH, PTPN2, PTTG1, PTX3, PUS7, PUS7L, PUSL1, PXDC1, QPCTL, QRFPR, RAB15, RAB27A, RAB33A, RAB39B, RAB3A, RAB9A, RAD1, RALGAPA2, RAPGEFL1, RARA, RASGRP1, RASGRP3, RASSF1, RASSF4, RASSF7, RBAK, RBM14, RBM3, RBM34, RBM4B, RCC2, RDH10, RDH11, RECQL, RESF1, REXO2, RFK, RFTN2, RGMB, RGN, RGS4, RGS7, RHBDF1, RIMKLB, RIPOR2, RLF, RMI1, RNF122, RNF150, RNF157, RNF19B, RNF2, RNFT1, ROBO2, ROR1, RRM2, RSRC2, RSRP1, RTL6, RTN4IP1, RWDD3, RYBP, S100A13, SAE1, SAMD4A, SAMHD1, SAP30, SARS2, SBNO2, SCHIP1, SCMH1, SCN3A, SDC4, SEC11C, SELENOI, SEMA3F, SEMA5A, SEMA6A, SEMA7A, SERF1A, SERPINB2, SERPINE1, SERTAD2, SESN3, SETD4, SFPQ, SGPL1, SH3RF2, SHB, SHC4, SHISAL2A, SIKE1, SIPA1L1, SKA1, SKA3, SKP2, SLC11A2, SLC16A3, SLC17A9, SLC1A1, SLC22A3, SLC22A5, SLC25A15, SLC25A20, SLC25A33, SLC26A11, SLC27A1, SLC2A1, SLC2A10, SLC2A3, SLC30A10, SLC30A5, SLC35A1, SLC35B3, SLC35B4, SLC35D4, SLC35G1, SLC36A4, SLC37A3, SLC38A12, SLC39A14, SLC43A2, SLC49A4, SLC5A8, SLC6A14, SLC7A11, SLC7A6, SLC9A7, SLCO3A1, SLITRK2, SMAD7, SMARCA1, SMC1A, SMC2, SMC4, SMIM1, SMN2, SMYD3, SNAPC1, SNRNP25, SNRPA, SNTB2, SNX19, SNX5, SNX7, SOCS1, SOCS3, SOCS4, SPAG5, SPC25, SPDL1, SPIN2A, SPRY1, SPRY3, SPRYD7, SRGAP1, SRL, SRM, SRPRA, SRSF1, SRSF2, SRSF6, SSTR1, SSTR3, ST6GALNAC2, ST8SIA4, STC1, STC2, STIL, STK38L, SYNJ1, SYT12, SYTL2, TAF1D, TAGLN, TANC2, TAP1, TARDBP, TBC1D4, TBC1D8, TBC1D8B, TFAP4, TFCP2, TFEB, TFR2, TGFB1I1, TGFB2, TGFBR3, TGS1, THBS1, THRB, TIA1, TIGD2, TIMM8A, TIMP3, TIPARP, TK1, TLCD3A, TLE1, TLR3, TLR6, TMCO6, TMEM107, TMEM117, TMEM126A, TMEM138, TMEM165, TMEM185B, TMEM218, TMEM229B, TMEM237, TMEM255A, TMUB2, TMX3, TNFAIP3, TNFAIP6, TNFAIP8, TNFSF18, TNS1, TOB2, TOP2A, TOR2A, TPK1, TPP2, TRA, TRAF6, TRIB3, TRIM36, TRIP6, TRUB1, TSLIG3A, TSN, TSPAN12, TSPAN13, TTC13, TTC14, TTC39B, TTLL5, TTPA, TUBA1C, TWF1, TXNIP, UBALD1, UBIAD1, UBXN2B, UGCG, UHRF2, UNC50, UPP1, URI1, USP37, USP40, USPL1, VARS1, VASH1, VCAM1, VEGFB, VLDLR, VMA22, VNN1, VNN2, WASF1, WDR35, WDR90, WFS1, WNK3, WSB1, WWTR1, XDH, XPR1, XRCC2, YKT6, YTHDC2, ZBED8, ZBTB2, ZC2HC1C, ZC3HAV1, ZCCHC7, ZCCHC9, ZDHHC20, ZDHHC7, ZEB1, ZFAND1, ZFC3H1, ZFP36, ZFP36L1, ZMPSTE24, ZNF277, ZNF292, ZNF365, ZNF395, ZNF529, ZNF584, ZNF667, ZRANB2, ZW10

Column: Data_Sheet_7.xlsx-Sheet1-Upstream_Regulator
Caption: Supplementary Data Sheet **S7**  List of upstream regulators  Click here for additional data file
Genes (678): ABCA1, ABCB4, ACACA, ACE2, ACER3, ACKR3, ACOX1, ACTG1, ACTL6A, ACVR1, ACVRL1, ADAM12, ADIPOQ, ADRA1A, ADRA1B, ADRA1D, ADRB1, AGTR1, AHR, AIF1, AIP, AKR1B1, ALDH1A1, ALDH1A2, ALDH2, ALOX15, ANLN, APOA1, APOE, APP, AR, AREG, ARNT, ARNT2, ASXL1, ASXL2, ATF2, ATF3, ATF4, ATF5, ATF6, ATM, ATP1A1, ATP7B, AZGP1, BACH1, BAG1, BAP1, BCAR1, BCO1, BCO2, BDKRB1, BDNF, BHLHE41, BMAL1, BMI1, BMP10, BMP15, BMP2, BMP6, BNIP3L, BRCA1, BRD2, BRD4, BRD7, BUB1B, CALCR, CAMK4, CAPN2, CARM1, CASR, CAV1, CBX1, CBX3, CBX5, CCAR2, CCDC3, CCN2, CCN5, CCNA2, CCND1, CCND3, CD14, CD24, CD38, CD44, CD69, CDCA2, CDK12, CDK2, CDK4, CDK5, CDK9, CDKN1A, CDKN1B, CDKN2A, CEBPA, CEBPB, CEBPD, CERS2, CFB, CHCHD2, CHEK1, CHI3L1, CHRM1, CHUK, CINP, CKS1B, CKS2, CLOCK, COL18A1, COL1A1, COL6A1, COLQ, COMMD1, COP1, CREB1, CREBBP, CREM, CRTC1, CSF1, CSF1R, CSF2, CSF2RA, CSF2RB, CSRP3, CTBP1, CTF1, CTLA4, CTNNB1, CXCL12, CXCR4, CYB5R4, CYBA, CYP19A1, CYP51A1, CYP7A1, DACH1, DBI, DCAF1, DCN, DDIT3, DDX5, DES, DESI2, DICER1, DIO3, DKK3, DNMT1, DNMT3B, DOCK8, DPY30, DYRK1A, E2F1, E2F2, E2F3, E2F4, E2F5, E2F6, E2F7, E2F8, EBF1, ECSIT, EFEMP1, EFEMP2, EFNA2, EFNA3, EFNA4, EFNA5, EGFR, EGLN1, EGR1, EHF, EIF2AK2, EIF2AK3, EIF4E, EIF4G2, ELAVL1, ELK1, ELK3, ELOA, ELOVL5, ENG, EP300, EP400, EPAS1, EPHB1, EPOR, ERBB2, ERBB4, ERBIN, ERCC1, ERN1, ESR1, ESRRG, EZR, F10, F2R, F7, FABP1, FABP2, FADD, FANCC, FAS, FASN, FBN1, FBXL5, FBXW7, FCGR2B, FDFT1, FGF1, FGF2, FGF21, FH, FHL2, FLOT1, FOS, FOXA2, FOXD3, FOXF1, FOXF2, FOXK2, FOXL2, FOXM1, FOXO1, FOXO3, FOXO4, FSHB, FSTL3, FURIN, FUT8, GATA1, GDF2, GDF9, GFI1B, GH1, GNA12, GNA13, GNE, GNL3, GPD1, GPER1, GPS2, GSTA4, GTF2I, HAS1, HBB, HCAR2, HDAC1, HDAC4, HDAC5, HDAC6, HELLS, HEXIM1, HFE, HGF, HIC1, HIF1A, HIF1AN, HMGCR, HMOX1, HNF4A, HOXA10, HOXC6, HOXC8, HPGDS, HRAS, HSD11B1, HSF1, HSPA5, HSPA9, HTR4, HYAL1, ID2, ID3, IDH1, IFI16, IFNAR1, IFNB1, IFNG, IGF1, IGF1R, IKBKB, IL13, IL15, IL17D, IL1B, IL2, IL31, IL31RA, IL4, IL5, IL6, IL6R, INHA, INHBA, INS, INSIG1, INSIG2, INSR, IPMK, IRAK4, IRS1, IRS2, ISG15, ISL1, ITGB1, ITGB6, JAK1, JAK2, JUN, JUNB, KAT2A, KAT6A, KCNE3, KDM3A, KDM5B, KEAP1, KLF15, KLF4, KLF5, KLF6, KMT2E, KRAS, LATS1, LCN2, LDLR, LEP, LEPR, LGALS1, LHCGR, LHX2, LIF, LIN28A, LIN9, LIPE, LMNB1, LPIN1, LPL, LRAT, LTBP4, MACROH2A1, MAFB, MAFK, MAGEA11, MAP2K1, MAP2K2, MAP3K1, MAPK14, MAPK7, MAPK8, MAPK9, MAVS, MAX, MBD1, MBTPS1, MDM2, MECP2, MED1, MED13, MED28, MEF2A, MEF2C, MEF2D, MEMO1, MET, MFSD2A, MITF, MLXIPL, MMP2, MNT, MPZ, MRTFA, MSTN, MTM1, MUCL1, MYB, MYBL2, MYC, MYD88, MYOC, MYOCD, N4BP1, NAMPT, NCF1, NCK1, NCK2, NCOA3, NCOR1, NEDD9, NELFA, NELFB, NELFCD, NELFE, NEUROG1, NFATC3, NFIL3, NFKB1, NFYA, NFYB, NGF, NGFR, NKX2-1, NKX3-1, NLRP3, NME1, NOS1, NOTCH1, NOTCH3, NOX4, NPPB, NPSR1, NR0B1, NR0B2, NR1D1, NR1H2, NR1H3, NR3C1, NR4A1, NR5A2, NRAS, NREP, NRIP1, NSD2, NT5E, NTRK1, NTRK2, NUMB, NUPR1, OGA, OLFM2, ORMDL3, OSBPL8, OSM, PADI4, PAF1, PAX6, PBRM1, PCBP2, PCM1, PDCD1, PDE3A, PDE3B, PDLIM2, PEBP1, PEBP4, PEX5L, PGR, PHF6, PIAS1, PIK3R1, PINK1, PKD1, PLA2G10, PLP1, PML, PNPLA8, PNPT1, POR, POU2F1, POU4F1, PPARA, PPARD, PPARG, PPARGC1A, PPARGC1B, PPIG, PPP1R13L, PPP3CB, PPRC1, PRDM16, PRKACA, PRKAG3, PRKCD, PRKCE, PRKCI, PRKD1, PRKDC, PRKG1, PRL, PSEN1, PSEN2, PSME3, PTCH2, PTEN, PTGER2, PTH, PTH1R, PTHLH, PTK2, PTPMT1, PTPN1, PUF60, PYCARD, RABL6, RAC1, RAD21, RAD51C, RARA, RARRES2, RASSF1, RB1, RB1CC1, RBCK1, RBL1, RBL2, RBP4, RBPJ, RBX1, RECK, REL, RELA, RETN, RHOC, RHOH, RIGI, RIPK2, RLIM, RNF111, RNF187, ROCK1, ROR2, RORA, RPL22, RRP1B, RUNX2, S100A6, S100A8, S100A9, S1PR2, SAFB, SAMSN1, SASH1, SBDS, SCAP, SCARB1, SCD, SDHA, SENP1, SERPINB5, SETD2, SF1, SFN, SHC1, SIN3A, SIN3B, SIRT1, SIRT6, SKI, SKIL, SKP2, SLC13A1, SLC16A3, SLC22A1, SLC22A2, SLC25A13, SLC2A1, SLC2A4, SLC3A2, SMAD3, SMAD4, SMAD7, SMARCA4, SMARCB1, SMC3, SMPD1, SMURF2, SNAI1, SND1, SOAT1, SOCS1, SOCS3, SOD3, SOX2, SP1, SP3, SPARC, SPDEF, SPHK1, SPRY2, SPTLC2, SREBF1, SREBF2, SRF, SRSF2, SSRP1, STAG1, STAT3, STAT5A, STK3, STRA6, STUB1, SUMO3, SUPT16H, SYK, SYNM, SYVN1, TAF4, TAF4B, TAF6, TAL1, TAPBP, TASP1, TBP, TCF3, TCF4, TCOF1, TERT, TET2, TFAM, TFRC, TGFB1, TGFB1I1, TGFBR1, TGFBR2, TGM2, THBS4, THRA, TIAM1, TIMP1, TLR3, TLR4, TLR9, TNF, TNFAIP2, TNFAIP3, TNFAIP6, TNFRSF1A, TNFSF14, TNRC6A, TOB1, TOPBP1, TP53, TP63, TP73, TRA2B, TRAF2, TRAF3, TRIB1, TRIB3, TRIM24, TRIM29, TRPM7, TSC2, TXNIP, UBE3A, UCHL5, UCP1, URI1, USF1, USP18, USP19, UXT, VCAN, VHL, VLDLR, WDFY2, WFS1, WNT3A, WT1, WWTR1, XBP1, XDH, YAP1, YBX1, YY1, ZBED6, ZBTB17, ZBTB33, ZBTB7A, ZC3H14, ZFP36, ZFYVE16, ZMPSTE24, ZNF217, ZNF281, ZNF451, ZUP1

Column: Data_Sheet_6.xlsx-Sheet1-Gene_Symbol
Caption: Supplementary Data Sheet **S6**  List of hub genes and their interactions  Click here for additional data file
Genes (413): AATF, ABCF2, ACACA, ACD, ACTA2, ACTL6A, ACTN1, ADAM8, AHNAK, AJUBA, ALAD, ALDOA, ALG5, ALG8, AMOTL2, ANGPT2, ANP32A, ANXA1, APAF1, ARL15, ASF1B, ATF3, ATXN3, BCOR, BDNF, BHLHE40, BHLHE41, BIRC5, BMAL2, BRI3BP, BRPF3, BUB1, BUB1B, C3AR1, CA2, CA9, CALB1, CALM3, CAMK1D, CAMKMT, CAPN6, CCNA2, CCNB1, CCND2, CCNE2, CCNG2, CCT5, CCT6A, CDC14A, CDC16, CDC20, CDC25A, CDC6, CDCA8, CDK1, CDKN1A, CDKN1B, CDKN1C, CDKN3, CEBPG, CENPA, CENPE, CENPN, CEP55, CHEK1, CHKA, CILK1, CIRBP, CITED1, CLIC1, CLK3, CNN1, CNN2, COL5A1, COPG1, COX4I2, CPT1A, CRABP2, CREM, CRMP1, CSTF3, CXCL12, CXCR4, CYB5B, CYCS, CYP19A1, CYP1B1, DACT1, DBP, DCAF16, DDIT3, DDX41, DENR, DHFR, DHODH, DHX9, DIMT1, DLGAP5, DNAJB11, DNAJC10, DPP3, DPP9, DTNA, DUS3L, DUSP19, DZIP3, E2F4, ECT2, EGLN3, ELL2, ENO2, ERC1, ERH, ERO1A, ESCO2, ESR1, ETFBKMT, ETV5, EWSR1, EXO1, FABP5, FAM162A, FANCD2, FANCI, FASN, FBXO32, FBXO5, FBXO9, FBXW7, FDPS, FKBP5, FLNB, FNIP1, FTSJ1, FTSJ3, FUS, FXYD6, GADD45A, GCN1, GEMIN6, GFRA1, GGH, GHR, GLUL, GOLT1B, GPCPD1, GTF2H1, GTF2H5, GXYLT1, GYS1, H2AC14, H2AC21, H2AX, H2AZ2, H2BC3, H3C15, H3C8, HACD3, HBZ, HDAC11, HK2, HMOX1, HNRNPA2B1, HNRNPA3, HNRNPAB, HNRNPM, HPCAL1, HSPA4L, HSPH1, IBSP, ID1, IDH1, IL1R1, IL33, ILF2, INA, ING2, ING3, IQCB1, JUN, JUNB, KANSL1, KCTD12, KDM3A, KDM4C, KIF11, KIF20A, KIF23, KIF4A, KLC2, KLF10, KNL1, KNTC1, KPNA2, KRT18, KRT8, LEF1, LMAN1, LMNB1, LRRC1, LRRC59, LRRFIP1, LSS, LTBP3, LUC7L3, LYPLA1, MAP3K2, MAP3K5, MAP4K2, MAPRE2, MAT2A, MBIP, MCM10, MCM6, METTL21A, MIA2, MKI67, MLEC, MLLT3, MNAT1, MSH2, MX1, MXI1, MYCBP, MYH11, MYO1E, NAE1, NAMPT, NAT10, NCAPH, NDC80, NDE1, NDRG1, NDUFAF4, NEDD8, NEDD9, NEK9, NFIL3, NHERF1, NHP2, NIBAN2, NPEPPS, NQO1, NR1D1, NR1D2, NR1H4, NR4A1, NSDHL, NSUN2, NT5DC1, NUAK1, NUDT10, NUF2, NUP188, NUP205, NUTF2, ORC3, PAPOLA, PAPSS2, PARP3, PATL1, PAWR, PBK, PC, PCGF1, PCGF5, PCLAF, PCNA, PDE12, PDLIM1, PELI2, PFKFB4, PFKL, PFKP, PGAM1, PGK1, PHF10, PHF21A, PHYHIP, PIAS1, PIK3CG, PIK3R1, PIK3R3, PIM1, PINX1, PKIA, PLK4, POLD4, POLE, POLE2, POLE3, POP1, POP7, PPME1, PPP1R10, PPP1R15A, PRC1, PREPL, PRKAA2, PSAT1, PSEN2, PSMD10, PSME3, PSPC1, PTGDS, PTPN2, PTTG1, PUS7, RAD1, RARA, RASSF1, RBM14, RBM3, RBM34, RBM4B, RCC2, RDH11, RECQL, REXO2, RGS7, RNF2, ROBO2, ROR1, RORA, RPP38, RRM2, RTL6, RYBP, S100A13, SAE1, SAMHD1, SAP30, SARS2, SCHIP1, SCMH1, SELENOI, SERF1A, SERPINE1, SFPQ, SGPL1, SHB, SKA1, SKP2, SLC1A1, SLC25A20, SLC2A1, SLC30A5, SLC7A11, SMAD7, SMARCA1, SMC1A, SMC2, SMC4, SMN2, SMYD3, SNRPA, SNX19, SNX5, SOCS1, SOCS3, SOCS4, SPAG5, SPC25, SPRY1, SRM, SRSF1, SRSF2, SRSF6, TAF1D, TAGLN, TAP1, TARDBP, TBC1D4, TFAP4, TFCP2, TFR2, TFRC, TGFB1I1, THBS1, THRB, TIA1, TIMP3, TK1, TLE1, TLR3, TMEM126A, TNFAIP3, TNFAIP8, TNS1, TOP2A, TRAF6, TRIB3, TRIP6, TSLIG3A, TSN, TSNAX, TTLL5, TUBA1C, UHRF2, URI1, USP37, USPL1, VARS1, VCAM1, VMA22, ZC3HAV1, ZEB1, ZFP36L1, ZMPSTE24, ZNF365, ZNF395, ZRANB2, ZW10

Column: Data_Sheet_6.xlsx-Sheet1-Protein
Caption: Supplementary Data Sheet **S6**  List of hub genes and their interactions  Click here for additional data file
Genes (161): ACACA, ACD, ACTL6A, ACTN1, AJUBA, ALDOA, AMOTL2, ANXA1, APAF1, ARL15, ATXN3, BUB1, BUB1B, CALM3, CAPN6, CCNA2, CCNB1, CCND2, CCNE2, CCT6A, CDC20, CDC25A, CDC6, CDCA8, CDK1, CDKN1A, CDKN1C, CDKN3, CHEK1, CIRBP, CLK3, COPG1, CYCS, CYP1B1, DDIT3, DHX9, DNAJB11, DNAJC10, DZIP3, E2F4, ERC1, ERH, ERO1A, ESR1, EWSR1, FABP5, FANCD2, FASN, FBXO5, FKBP5, FLNB, FTSJ1, FUS, GCN1, GEMIN6, GHR, GTF2H1, GXYLT1, H2AX, H2BC3, H3C10, HDAC11, HNRNPA2B1, HNRNPAB, HNRNPM, HSPA4L, HSPH1, IL1R1, IL33, ILF2, JUN, KANSL1, KCTD12, KNL1, KRT18, KRT8, LEF1, LMNB1, LRRC59, LTBP3, LUC7L3, MAT2A, MBIP, MCM6, MIA2, MLEC, MSH2, MXI1, MYCBP, NAE1, NCAPH, NDC80, NDRG1, NEDD8, NHERF1, NIBAN2, NPEPPS, NSDHL, NUAK1, NUTF2, ORC3, PAWR, PCNA, PELI2, PFKP, PGK1, PIAS1, PIM1, PINX1, POLD4, POLE, POLE2, POLE3, POP1, POP7, PRC1, PREPL, PSAT1, PSME3, PTPN2, PUS7, RARA, RCC2, REXO2, ROBO2, RORA, SAE1, SAMHD1, SCMH1, SELENOI, SERPINE1, SKA1, SKP2, SLC30A5, SMAD7, SMC1A, SMC2, SMC4, SMN1, SNRPA, SOCS1, SOCS3, SOCS4, SRSF1, SRSF2, TAP1, TBC1D4, TFRC, THRB, TK1, TLE1, TLR3, TMEM126A, TNFAIP3, TRAF6, TRIP6, TSN, TTLL5, VARS1, ZNF365, ZW10

Column: Data_Sheet_6.xlsx-Sheet1-Protein_1
Caption: Supplementary Data Sheet **S6**  List of hub genes and their interactions  Click here for additional data file
Genes (138): AATF, ACTN1, ALDOA, ANP32A, ASF1B, BIRC5, BUB1, BUB1B, CA2, CALM3, CCNA2, CCNE2, CCT5, CDC20, CDC25A, CDC6, CDK1, CDKN1A, CDKN1B, CEBPG, CHEK1, CLIC1, CLK3, COPG1, CRMP1, CSTF3, CYCS, CYP1B1, DDIT3, DENR, DHX9, DIMT1, DLGAP5, DNAJB11, EGLN3, ENO2, ERH, ESR1, EWSR1, FANCI, FBXO5, FBXW7, FKBP5, FTSJ1, FUS, GCN1, GHR, GLUL, GTF2H1, H2AX, H2BC3, H3C10, HACD3, HDAC11, HNRNPAB, HNRNPM, HSPA4L, HSPH1, ILF2, JUNB, KIF11, KIF23, KIF4A, KPNA2, KRT18, KRT8, LEF1, LMAN1, LMNB1, LRRC59, MAP4K2, MAT2A, MCM10, MCM6, MLLT3, MNAT1, MSH2, MX1, MXI1, NDC80, NDE1, NDRG1, NEDD8, NEK9, NHERF1, NPEPPS, NR4A1, NUF2, NUTF2, PAPOLA, PAWR, PBK, PCNA, PELI2, PFKL, PFKP, PHYHIP, PIAS1, PIK3R1, PINX1, POLE, POLE2, POLE3, PPP1R15A, PRC1, PSMD10, PSME3, RAD1, RARA, RASSF1, RBM4B, RCC2, RYBP, SAE1, SERPINE1, SKP2, SMC1A, SMC2, SMC4, SMN1, SMYD3, SNX19, SPAG5, SRSF1, SRSF2, SRSF6, TAGLN, TARDBP, TFCP2, TFRC, TGFB1I1, TK1, TLE1, TRAF6, TRIB3, TSN, ZFP36L1, ZW10

Column: Data_Sheet_1.xlsx-Sheet1-Unnamed_0
Caption: Supplementary Data Sheet **S1**  Primers  Click here for additional data file
Genes (9): CCND2, CYP19A1, FSHR, NR5A2, OXT, PCNA, TBP, VEGFA, VNN2

Column: Data_Sheet_9.xlsx-Sheet1-Gene_Symbol
Caption: Supplementary Data Sheet **S9**  List of similarly regulated genes between “post LH surge follicular granulosa cells (in vivo)” and “low oxygen level treated granulosa cells (in vitro)”  Click here for additional data file
Genes (973): AATF, ABCD1, ABCD3, ABL1, ABLIM1, ACADM, ACBD3, ACER3, ACO1, ACOT13, ACSS1, ACTC1, ADAM19, ADH6, ADHFE1, ADM, ADPGK, AFF1, AGFG1, AHCY, AHNAK, AHSG, ALG2, ALG5, ALG6, ALG8, ALS2, ANAPC5, ANKLE2, ANXA1, ANXA3, AP3S2, APC, APMAP, APOM, APP, ARAF, ARHGAP24, ARHGAP29, ARHGAP5, ARHGEF7, ARID4B, ARID5B, ARL6, ARL6IP4, ARL6IP5, ARMCX6, ARV1, ASB15, ASB6, ASF1B, ASPM, ATF5, ATIC, ATMIN, ATOX1, ATP11B, ATP2B4, ATP5MC1, ATR, AURKA, AURKB, AVPI1, AZIN1, B3GNT3, B4GALT1, B4GALT3, B4GALT6, B9D1, BAG5, BASP1, BCAS3, BCL3, BCL6, BIRC5, BMPR1A, BNIP3L, BOK, BORA, BRCA1, BRCC3, BRI3BP, BTD, BUB1, BUB1B, CA8, CABYR, CACNB3, CADM1, CALM3, CAMK1D, CAMK2N1, CAND2, CAPG, CAPRIN2, CAPZA2, CASP8AP2, CAST, CAV1, CAV2, CBLB, CBX6, CCDC134, CCDC3, CCDC92, CCDC97, CCL25, CCN2, CCNB1, CCNB2, CCND2, CCNDBP1, CCNE2, CCNF, CCPG1, CD109, CD14, CD320, CD36, CD46, CD59, CDAN1, CDC20, CDC25B, CDC25C, CDC37L1, CDC40, CDC42SE1, CDC5L, CDC6, CDCA3, CDCA8, CDH17, CDK1, CDK13, CDK2, CDKN1C, CDKN2AIP, CDKN2C, CDR2, CELF4, CENPF, CENPI, CENPM, CENPN, CENPO, CEP76, CEP78, CEPT1, CGN, CHAC1, CHAF1A, CHEK1, CHMP1B, CHMP4B, CHN2, CHPF, CHRAC1, CHST11, CHST7, CHTF18, CIDEC, CISD1, CKAP2, CKAP2L, CKAP5, CKS1B, CKS2, CLCC1, CLCN4, CLEC14A, CLIC4, CLN5, CNN2, CNPY2, COL21A1, COL4A1, COL4A6, COPZ1, COQ8B, CORO7, COTL1, CPNE7, CPT1B, CRELD1, CRELD2, CSNK1A1, CSPG4, CSRNP1, CSRP2, CSTB, CTNNBL1, CUL7, CYB5R1, CYBB, CYP19A1, CYP4V2, CYTH1, DAG1, DAPK3, DBF4, DBNDD2, DCAF10, DDAH2, DDHD2, DDOST, DDT, DDX31, DDX3X, DDX47, DEK, DENND2A, DHFR, DHRS11, DIRAS3, DISP1, DKK3, DMPK, DNER, DNMT1, DOCK5, DOLPP1, DPYD, DRC4, DRC8, DSN1, DSTN, DTYMK, DUS4L, DUSP1, DUT, DYRK3, E2F6, E2F8, ECT2, EDEM3, EEPD1, EFHD1, EFHD2, EGR1, EID3, EIF1AD, EIF2AK3, EIF2B4, EIF4E2, EIF4E3, ELF2, ELOB, ELOVL6, EMID1, ENDOG, ENO2, ENO3, ENPEP, ENPP2, ENPP5, EPB41L2, EPB41L4A, EPS8, ERAS, ERCC6L, ERLIN1, ERLIN2, ERP44, ESPL1, ESR2, ETS2, EXOSC10, EZH2, EZR, FAABTP, FAM177A1, FAM3C, FANCI, FBH1, FBL, FBLIM1, FBLN1, FBXO15, FBXO5, FBXW7, FEN1, FERMT2, FGD4, FGFR2, FHL3, FICD, FILIP1L, FITM2, FKBP14, FKBP1A, FKBP2, FLII, FLNA, FLNB, FLVCR2, FN1, FN3KRP, FNDC3B, FOSL2, FOXM1, FRMD6, FSCN1, FSHR, FTL, FUNDC1, FUT1, FZD1, G3BP1, GAL, GATC, GEM, GEMIN6, GFUS, GGCT, GGTA1, GINS3, GJA1, GLRX5, GMNN, GMPPA, GNAI1, GNG10, GNG2, GPC1, GPC4, GPR153, GPRC5B, GPSM2, GRK5, GSTM1, GSTP1, GUCY1A1, GUF1, GUSB, H2AX, H2AZ1, H2AZ2, H2BC21, HACD2, HAUS4, HBP1, HCFC1R1, HDAC11, HEG1, HEXB, HHAT, HINT2, HINT3, HJURP, HMCN1, HMGA1, HMGN2, HMGXB3, HMMR, HNMT, HNRNPH3, HOMEZ, HPS5, HSPG2, HTR2B, HYDIN, IAH1, ID3, IDH3A, IGF1R, IGF2, IGFBP3, IGFBP4, IK, IL6R, IMPA1, IMPACT, IMPDH2, INHBB, INVS, IQCK, IQGAP3, ISCA1, ISCU, ISOC1, ITGB1, ITGB1BP1, ITPKC, JAK1, JCAD, JOSD1, JUN, JUNB, KALRN, KAT2B, KCNMA1, KDELR2, KDELR3, KIAA0586, KIF20A, KIF22, KIF23, KIF24, KIF2C, KIF4A, KIFC1, KIT, KLF15, KLF5, KLF6, KLHL13, KLHL25, KNTC1, KPNA2, KRAS, KRTCAP2, LACTB, LAGE3, LAMC2, LAPTM4B, LARGE2, LARS1, LCAT, LDAF1, LHPP, LMAN2L, LMCD1, LMNB1, LMO4, LMO7, LNP1, LPAR1, LRCH1, LRP8, LRRC1, LRRC3, LRRC8D, LRRFIP1, LRSAM1, LSM3, LSM4, LXN, MACF1, MACROD1, MAFK, MAGEF1, MAGOHB, MAL2, MANSC1, MAP2K1, MAP2K6, MAPK14, MAPK6, MBLAC2, MBNL1, MBTPS1, MCAM, MCM2, MCM3, MCM5, MCM6, MCOLN1, MDFIC, MDH2, MDK, MELK, METTL5, MEX3C, MFAP3, MFSD6, MGAT4A, MGAT4B, MIA2, MICAL1, MIS12, MKRN1, MMAB, MMP11, MMP23B, MORN4, MOSPD2, MOSPD3, MPV17, MPV17L2, MRC2, MRPL11, MRPL24, MRPL34, MRPL41, MRPL58, MRPS17, MRPS23, MRPS26, MRPS35, MRTFA, MSX1, MTCP1, MTMR11, MTR, MTRF1, MTX1, MVP, MXD3, MYBL2, MYL12A, N4BP1, NAGLU, NARF, NASP, NAT1, NBEAL1, NBEAL2, NBR1, NCAPD2, NCAPG, NCAPG2, NCAPH, NCK1, NCOA4, NDC80, NDRG1, NDUFA13, NDUFA3, NDUFA6, NDUFA7, NDUFB4, NECTIN3, NEDD4, NEDD4L, NELL2, NEO1, NEU1, NEU3, NFE2L1, NFIL3, NFKBIA, NIBAN1, NID2, NIPSNAP2, NKD2, NMB, NOL7, NOTCH2, NOTCH4, NPEPPS, NPR3, NSG1, NSL1, NT5DC1, NUAK1, NUP188, NUP210, NUP37, NUP88, NUSAP1, NXN, OAT, OBSL1, OCIAD2, OIP5, OPTN, OSBPL1A, OSBPL9, OSMR, OSTC, OXNAD1, P4HA2, P4HA3, PABIR2, PALB2, PALLD, PARP16, PCBP4, PCNA, PCYOX1L, PDCD4, PDLIM7, PDSS1, PDXP, PDZD11, PECR, PELI1, PEMT, PEX11A, PEX11G, PFKFB3, PGA5, PGPEP1, PID1, PIGB, PIGF, PIGH, PIGT, PIGV, PIGW, PIH1D1, PIK3AP1, PIR, PJA2, PKD2, PKP4, PLA2G12A, PLBD2, PLEK2, PLEKHB1, PLEKHH1, PLEKHO1, PLK1, PLK4, PLPP2, PLPP5, PLPP6, PLSCR4, PNMA2, PNMT, POLA1, POLA2, POLD3, POLE2, POLH, POLR3GL, POP5, PPA2, PPCS, PPFIBP1, PPIP5K2, PPP1CB, PPP1R3D, PPP2R1A, PPP2R2A, PPP2R5A, PPRC1, PPT1, PPT2, PRC1, PRICKLE1, PRKACB, PRNP, PRPF18, PRR15, PRRG1, PRUNE2, PSAP, PSIP1, PSMA5, PSMB1, PSMB2, PSMB3, PSMB6, PSMB7, PSMC3, PSMC5, PSME1, PSME4, PSPC1, PTGES, PTGES3, PTGFRN, PTPMT1, PTPN2, PTPN21, PTTG1, PUM1, PWWP2A, QSOX1, RAB15, RAB26, RAB27B, RAB38, RAB3D, RAB40C, RACGAP1, RAD17, RAD18, RAD51AP1, RAD54B, RAD54L, RADIL, RALA, RAP2C, RARS2, RASIP1, RB1, RBBP4, RBM15B, RBM3, RBPMS, REEP4, RELL1, RELT, RER1, RFC2, RFC3, RFX5, RGS2, RIGI, RIN1, RIOK3, RMI2, RMND1, RNASEH2C, RNASEK, RNF121, RNF146, RNF149, RNF19B, RNF7, RNFT1, ROBO2, ROGDI, ROR2, RPA2, RPA3, RPAP3, RPRD1B, RPS6KL1, RRAD, RRAGA, RRAS2, RRM2, RTF1, RUSC2, RWDD3, RYR2, S100A10, S100A11, SACK1D, SAE1, SALL2, SAMM50, SCARB2, SCD, SCG2, SCG5, SDC4, SEC11A, SEC23A, SEC61B, SEC62, SEC63, SEH1L, SENP6, SERF1A, SERPINE1, SERPING1, SERPINH1, SFT2D1, SGCB, SGO1, SGO2, SH3BGRL3, SH3BP4, SH3D19, SHBG, SHCBP1, SHF, SIKE1, SKA1, SKA3, SLBP, SLC12A7, SLC16A6, SLC20A1, SLC22A23, SLC25A20, SLC25A26, SLC25A28, SLC25A29, SLC25A37, SLC29A1, SLC29A2, SLC30A5, SLC31A2, SLC35A1, SLC35A5, SLC35D2, SLC35E3, SLC39A14, SLC3A1, SLC40A1, SLC43A2, SLC44A2, SLC4A7, SLC5A3, SLMAP, SMAD3, SMARCE1, SMC2, SMC4, SMOC2, SMS, SNAP23, SNN, SNRPG, SNRPN, SNX2, SNX24, SOAT1, SOBP, SOCS2, SORL1, SPAG5, SPARC, SPATS2L, SPC24, SPCS2, SPIN2A, SPIRE1, SPON2, SPTBN1, SPTLC2, SREBF2, SRGN, SRI, SRPX, SSBP2, ST13, ST3GAL2, ST3GAL6, ST7L, STIL, STIM1, STK24, STOML2, STRA6, STRBP, STT3A, STT3B, STX12, STX17, SULT1C2, SULT2A1, SUMF2, SUSD4, SUZ12, SWAP70, SYNGR2, SYNPO, TACC3, TADA2A, TAF12, TAF5, TAPT1, TBC1D13, TBCCD1, TBCE, TBL1XR1, TCF25, TCFL5, TCP11L2, TEAD4, TECR, TENT5B, TEX261, TFCP2, TFDP2, TGFB1I1, TGFB2, THYN1, TIPARP, TIPE3, TK1, TLE2, TLE5, TLN1, TMED1, TMED4, TMEFF1, TMEM120A, TMEM129, TMEM135, TMEM161A, TMEM168, TMEM170A, TMEM184B, TMEM209, TMEM216, TMEM223, TMEM38B, TMOD1, TMSB4X, TMX2, TNC, TNFRSF21, TNIK, TNPO1, TNPO2, TOLLIP, TOM1L1, TOMM22, TOMM40L, TOP2A, TOPORS, TOR1AIP2, TOR3A, TP53I13, TP53INP1, TPD52, TPM2, TPRKB, TPX2, TRIB1, TRIB2, TRIM25, TRIO, TRIP13, TRNAU1AP, TROAP, TRPC3, TSC22D1, TSPAN7, TSPYL4, TTBK2, TTC13, TTC36, TTN, TUBB2B, TUBD1, TUBGCP3, TUT7, TXNDC11, TXNRD1, TYMS, UBAC2, UBE2C, UBE2E3, UBE2H, UBE2J1, UBE2L6, UBE2R2, UBE2S, UBTD2, UCK2, UGP2, UHRF1, UNC119B, UNC50, UNG, UQCR10, UQCRQ, USP1, USP18, USP20, USP32, USP40, VAT1, VCL, VGLL4, VRK1, WARS2, WASF1, WDR1, WDR19, WDR44, WDR47, WDR76, WWC2, XAB2, XPO1, XPOT, XTBD1, YIPF2, YPEL1, YWHAG, ZBTB38, ZDHHC3, ZFP36, ZMAT5, ZMYM1, ZNF276, ZNF281, ZNF462, ZNF608, ZNF771, ZW10, ZWINT, ZYX

Column: fphys-09-01066.nxml--Gene_symbol
Caption: Table **4**  List of hub genesESR1KIAA0101TRAF6VCAM1NEDD8CDKN1APCNACDK1H2AFXDHX9CCNB1HNRNPA2B1JUNCCNA2EWSR1CDC20CALM3IQCB1SMN2HNRNPM
Genes (20): CALM3, CCNA2, CCNB1, CDC20, CDK1, CDKN1A, DHX9, ESR1, EWSR1, H2AX, HNRNPA2B1, HNRNPM, IQCB1, JUN, NEDD8, PCLAF, PCNA, SMN2, TRAF6, VCAM1
